Paper: PMC3103775
Source: Rummagene, which extracts columns of genes from supplementary tables. Genes are given as human symbols even where the study used another organism, and not in the table's order.

Column: v1.xml-Table_II-Gene
Genes (43): FRMD6, PDK4, FZD8, HBG2, IL33R, ECM1, SLC22A3, IL1B, CXCL2, HBA1, ERN1, CRLF1, PLIN2, RASD1, CCN2, NAMPT, CCL3, GFPT2, AKR1C2, MYC, HBEGF, KLF2, SERPINE1, ST3GAL1, LOX, CXCL5, TWIST1, ANPEP, EGR1, HSPA6, ESM1, PHLDA1, CCN1, FOSB, GPR68, HBG1, EVI2B, CYP1B1, LRIG1, COL1A1, FOS, ANGPTL4, ADRB2
